Paper: PMC6002551
Gene lists read by software from the paper's tables and supplementary files (Rummagene). Names were converted to human gene symbols, whatever the organism studied; row order is not kept.

Column: 41598_2018_27501_MOESM2_ESM.xlsx-LncRNA_expression_profilingdata-Unnamed_34; 41598_2018_27501_MOESM2_ESM.xlsx-All_Comparison_LncRNAs-Unnamed_20
Caption: Dataset 1
Genes (2161): AAMDC, AARD, AASDHPPT, ABCA1, ABCD4, ABCG1, ABHD15, ABHD16A, ABHD2, ABHD3, ABL1, ABLIM3, ACAT2, ACBD3, ACBD5, ACER3, ACMSD, ACOT11, ACOT6, ACOX1, ACOXL, ACSF3, ACSL6, ACSS3, ACVR2B, ADAM15, ADAM29, ADAMTS17, ADAMTS19, ADAMTS9, ADAMTSL4, ADARB2, ADCY10, ADCY6, ADCYAP1, ADGRD1, ADGRG1, ADGRL1, ADGRL2, ADGRV1, ADH1A, ADH4, ADH6, ADI1, ADIPOQ, ADO, ADORA1, ADPGK, ADRM1, AFAP1, AFAP1L1, AFDN, AFF2, AFF3, AFTPH, AGAP1, AGBL4, AGPAT1, AGPAT4, AGPS, AHI1, AHNAK, AHR, AK9, AKAP1, AKAP17A, AKR1C2, AKT2, AKT3, ALDH1L1, ALDH3A1, ALDH3B1, ALDOC, ALG10, ALG9, ALK, ALKBH5, ALLC, ALX3, AMACR, AMER3, AMOTL1, AMPD2, AMT, AMZ2, ANK1, ANK2, ANK3, ANKH, ANKHD1, ANKHD1-EIF4EBP3, ANKRD10, ANKRD13B, ANKRD17, ANKRD18A, ANKRD30B, ANKRD34C, ANKRD40, ANKRD42, ANKRD45, ANKS1B, ANO1, ANO3, ANP32A, ANXA2R, ANXA7, AP1AR, AP3B2, AP3S2, APBA1, APCDD1L, API5, APPBP2, AQP7, ARAP1, ARB2A, ARHGAP11B, ARHGAP15, ARHGAP19, ARHGAP23, ARHGAP26, ARHGAP28, ARHGAP39, ARHGAP44, ARHGAP5, ARHGDIA, ARHGEF15, ARHGEF17, ARHGEF28, ARHGEF3, ARHGEF33, ARHGEF7, ARID4B, ARIH2, ARL2, ARL8B, ARMCX3, ARNT2, ARPIN-AP3S2, ARPP21, ARRB1, ARSD, ASAP1, ASB1, ASB3, ASB6, ASCC3, ASH1L, ASIC2, ASIC4, ASMT, ASMTL, ASRGL1, ATF7, ATG101, ATG7, ATOSA, ATP10D, ATP1B3, ATP2A1, ATP2B1, ATP2B4, ATP5F1E, ATP5MC2, ATP5MG, ATP6V1A, ATP6V1C1, ATP8B4, ATR, ATXN2L, ATXN7L3B, AVL9, B4GALT6, BABAM2, BACE1, BACH1, BAHCC1, BAHD1, BAZ1A, BCAN, BCAR3, BCAT1, BCDIN3D, BCL10, BCL11A, BCL6, BDKRB1, BDKRB2, BDNF, BEGAIN, BEND7, BET1, BET1L, BID, BIN3, BLID, BLK, BLMH, BLOC1S1, BLOC1S5, BLTP3B, BMF, BMP2K, BMP7, BNIP1, BNIP2, BNIP3L, BOK, BOLA3, BPTF, BRD2, BRD3, BRI3BP, BRMS1, BRMS1L, BRPF3, BSCL2, BSN, BTBD18, BTG1, BTG2, BTG4, C10orf95, C11orf87, C14orf39, C14orf93, C15orf61, C16orf46, C16orf82, C17orf100, C17orf75, C1QTNF3, C1QTNF6, C1RL, C1orf21, C1orf50, C2CD4D, C2CD5, C2orf81, C4A, C4B, C5orf34, CA5A, CABIN1, CABLES1, CABP7, CACNA1C, CACNA1G, CACNA1H, CACNB2, CACNB4, CALHM1, CAMK1, CAMK2G, CAMK4, CAMSAP1, CAMTA1, CAMTA2, CAPN15, CARD19, CARD8, CARNMT1, CASK, CASP7, CASTOR2, CATSPER2, CATSPERB, CBFA2T3, CBLL1, CBR1, CBR3, CBX8, CBY1, CCAR2, CCDC107, CCDC148, CCDC157, CCDC178, CCDC180, CCDC183, CCDC28B, CCDC32, CCDC74B, CCNB2, CCND3, CCNG1, CCPG1, CD164, CD248, CD27, CD2BP2, CD44, CD63, CD68, CD82, CD84, CDC123, CDC27, CDC42, CDC42EP3, CDC50A, CDH1, CDH13, CDH18, CDH2, CDH3, CDH4, CDH6, CDH7, CDIPT, CDK13, CDK14, CDK3, CDKL1, CDKN2B, CDON, CDYL2, CEBPA, CELF2, CENATAC, CENPH, CENPS-CORT, CEP152, CEP164, CEP170, CEP20, CEP290, CEP350, CEP83, CERS2, CERS6, CFAP126, CFAP410, CFAP418, CFAP52, CFAP61, CFAP70, CFDP1, CFTR, CHD2, CHD4, CHIA, CHID1, CHKA, CHKB, CHL1, CHMP3, CHMP6, CHODL, CHRNB2, CHRNB3, CHST6, CHSY3, CHUK, CHURC1-FNTB, CIMIP5, CIRBP, CKAP4, CKMT2, CLASP1, CLCF1, CLCN7, CLDN14, CLDND1, CLHC1, CLK3, CLK4, CLN8, CLPB, CLSPN, CLSTN2, CLSTN3, CMSS1, CMTM8, CNBD1, CNDP1, CNIH3, CNN3, CNTF, CNTNAP2, COG7, COL16A1, COL21A1, COL25A1, COLEC11, COP1, COPB2, COQ10A, CORO6, CORT, COX10, COX20, CPA5, CPB2, CPEB1, CPPED1, CPT1B, CPT2, CPXM2, CRACR2B, CRADD, CRAT, CRCP, CRHR1, CRIM1, CRISPLD2, CRK, CRLF3, CRNN, CROT, CRTC3, CRYM, CSAD, CSGALNACT1, CSNK2A2, CSPG4, CSRP2, CTBP1, CTCF, CTNNA1, CTNNA2, CTNNBIP1, CTNND1, CTNS, CTSD, CUL9, CUX1, CWF19L1, CYB5D2, CYFIP2, CYLD, CYP11A1, CYP19A1, CYP26C1, CYP46A1, CYRIB, CYSTM1, CYTH2, D2HGDH, DAB2IP, DACT3, DAPK1, DARS1, DBNDD2, DBX2, DCAF8, DCDC1, DCPS, DCST1, DCUN1D2, DDB2, DDIT4L, DDN, DDX11, DDX19B, DDX39B, DEMA1, DENND10, DENND1A, DENND2B, DENND3, DENND4A, DENND4C, DENND6A, DENND6B, DERL1, DES, DESI1, DEXI, DFFA, DGAT2, DGCR2, DGKB, DHCR24, DHCR7, DHFR, DHH, DHRS1, DHRS13, DHRS4, DHRSX, DHX29, DHX35, DIAPH1, DICER1, DIP2C, DIPK1B, DISC1, DISP2, DLG1, DLG5, DLGAP1, DLX6, DMRTC1B, DNAAF19, DNAAF4, DNAH3, DNAH9, DNAI2, DNAJA2, DNAJC25, DNAJC25-GNG10, DNAJC27, DNAJC4, DNAL1, DNASE1L2, DNMBP, DNPEP, DOCK1, DOCK2, DOK3, DPH1, DPH6, DPP10, DPP3, DPP4, DPY19L3, DPY19L4, DPYD, DR1, DRAM1, DSEL, DSG2, DSP, DTHD1, DTX2, DUSP19, DUT, DYM, DYNC1LI2, DYNLL1, DYNLT2B, DYRK3, E2F3, E2F5, E4F1, EBF1, ECE1, EDIL3, EDRF1, EEF1D, EEF1E1, EEF2K, EFCAB10, EFCAB13, EFCAB14, EFHD2, EFNA4, EFS, EGFL8, EGFLAM, EGLN2, EHMT2, EI24, EIF1B, EIF2B4, EIF3J, EIF4A2, EIF4E, EIF4E2, EIF4ENIF1, EIF4G2, EIPR1, ELN, ELOA, ELOVL2, EMC1, EMC6, EML6, EMP2, EMSY, EMX2, ENDOU, ENG, ENHO, ENO1, ENTPD2, ENTPD3, ENTPD4, EOLA2, EPB41L1, EPB41L4A, EPB41L5, EPCAM, EPHA1, EPHA4, EPHB2, EPM2A, EPN2, EPN3, ERAP1, ERC2, ERCC4, ERCC6, ERCC6L2, ERICH1, ERO1A, ERRFI1, ESPN, ESRRB, ESYT1, ETV7, EVX1, EXOSC10, EXOSC4, EXT1, EYA2, EZH1, F2R, FAAP100, FABP4, FABP5, FABP9, FADD, FAH, FAM107A, FAM110B, FAM135A, FAM151A, FAM151B, FAM163A, FAM168A, FAM170B, FAM171A1, FAM184B, FAM194C, FAM20C, FAM3D, FAM53C, FAR1, FAR2, FARP1, FAS, FASTKD5, FAT3, FBLN2, FBN1, FBXL13, FBXL16, FBXL22, FBXL7, FBXO11, FBXO22, FBXO24, FBXO30, FBXO34, FCGR2B, FCRL3, FGF11, FGF12, FGF14, FGFR1, FGGY, FGL1, FHAD1, FHDC1, FIGN, FIGNL2, FILIP1L, FKBP14, FKBP1A, FKBP4, FKTN, FLI1, FLNB, FLOT2, FLVCR1, FMC1-LUC7L2, FMNL1, FMR1, FN1, FN3KRP, FNDC1, FNTA, FNTB, FOXJ1, FOXK2, FOXN3, FPGT-TNNI3K, FRAT2, FRMD3, FRMD4A, FRMD6, FSIP1, FSTL4, FTO, FUBP3, FUS, FUT4, FXYD6, FXYD6-FXYD2, FZD4, GAB2, GABARAPL1, GABPB1, GABRA3, GAD1, GALM, GALNT12, GALNT2, GALNT4, GALNT7, GALNT8, GAP43, GAPDH, GAPDHS, GAREM1, GAS6, GATA6, GBP5, GCSAM, GCSAML, GDF11, GDPD3, GDPD5, GFOD1, GGT1, GGTLC2, GIGYF2, GIT1, GJA9, GJB3, GJB4, GLDC, GLDN, GLIS2, GLIS3, GLRX5, GLS, GLYATL1, GMDS, GMEB2, GML, GMPPA, GNAO1, GNAS, GNB1, GNB5, GNG3, GNRHR, GOLGA8B, GOSR2, GOT1, GP1BB, GPA33, GPAT4, GPATCH2, GPC6, GPR155, GPR55, GPR61, GPR63, GPR75-ASB3, GPT, GRB2, GREB1L, GRHL2, GRID1, GRID2, GRIN2A, GRK6, GRM3, GRM6, GRPR, GSN, GSPT1, GSTM1, GTF2A1, GTF3C2, GYG2, H1-10, H2AZ2, H3C8, H4C14, H4C15, HAND2, HAPSTR1, HAS2, HAUS2, HCAR2, HCAR3, HCN4, HDAC7, HDAC9, HDHD5, HDLBP, HEATR4, HEATR5A, HECTD2, HECW1, HELZ, HEPHL1, HERPUD2, HEXIM1, HGS, HHIP, HIF1A, HIPK1, HIVEP2, HIVEP3, HLA-A, HLA-F, HLCS, HM13, HMBOX1, HMCN1, HMGCS1, HMGN3, HNRNPA3, HNRNPLL, HNRNPUL2, HOATZ, HORMAD2, HOXA1, HOXA10, HOXA11, HOXA2, HOXA3, HOXB5, HOXB6, HOXC10, HOXC11, HOXC4, HOXC6, HOXD3, HP1BP3, HS2ST1, HS3ST3B1, HS6ST2, HSD17B2, HSPA12A, HSPB8, HTR1A, HTR2A, HUNK, HYCC2, HYOU1, HYPK, ICA1, ID2, IDH1, IDH2, IDH3B, IDI1, IDI2, IDS, IFNAR2, IFNE, IFT140, IFT70A, IFT88, IGF2BP1, IGF2R, IGFBP7, IGSF21, IKZF4, IL12B, IL1R1, IL21R, IL32, IL6R, IL6ST, IMMP2L, IMP3, INAFM1, INCA1, INF2, ING2, INKA2, INO80, INO80B, INO80D, INPP5B, INTS3, INTS9, IPO7, IPPK, IQCC, IQCH, IQCJ-SCHIP1, IQGAP2, IQSEC3, IRAG1, IRF2BP2, IRX1, IRX4, ISM1, ITCH, ITFG2, ITGA1, ITGA10, ITGA2, ITGA3, ITGA6, ITGAL, ITGB1, ITPKB, ITPR1, ITPRID2, ITPRIPL2, ITSN2, JAKMIP1, JAZF1, JDP2, JMJD1C, JMJD4, JPT1, KANSL1, KATNIP, KAZN, KCNC2, KCND2, KCNE2, KCNG1, KCNIP4, KCNJ14, KCNJ16, KCNJ2, KCNJ8, KCNK10, KCNMA1, KCNMB2, KCNQ2, KCNRG, KCTD13, KDM2B, KDM5C, KDM7A, KDM8, KDR, KIAA0825, KIAA1191, KIAA1217, KIAA1671, KIF13B, KIF26A, KIF26B, KIF2C, KIF9, KIFAP3, KIRREL1, KIRREL3, KIZ, KLC2, KLF7, KLHDC1, KLHDC4, KLHL42, KLRD1, KMT2E, KPNA5, KPNB1, KREMEN1, KRT12, KRT13, KRT23, KRT39, KRT82, KRT84, KRT86, KRTAP5-1, KRTAP5-2, KSR1, KSR2, L3MBTL1, L3MBTL3, L3MBTL4, LAP3, LAPTM4A, LARGE1, LARS1, LASP1, LBH, LBX1, LBX2, LCMT1, LCN6, LDHB, LDLRAD3, LDLRAD4, LEPR, LGALSL, LHFPL3, LHFPL6, LHX1, LHX2, LHX4, LHX8, LIMA1, LIMD2, LIMS3, LINGO1, LLGL2, LMCD1, LMTK1, LMX1A, LMX1B, LNPEP, LNX1, LOXL1, LOXL4, LPIN1, LPP, LRFN2, LRMDA, LRP11, LRP4, LRP8, LRRC32, LRRC37A3, LRRC75A, LRRN1, LRRN2, LRTM3, LSG1, LSM1, LSM3, LSS, LTA4H, LUC7L2, LY6E, LY6K, LYLDT1, LYNX1, LYPLAL1, LYST, LYVE1, MACC1, MAD2L1, MAFG, MAGEA8, MAGI2, MAGOH, MAL, MAMDC2, MAN1B1, MAN1C1, MAN2C1, MAP1LC3B, MAP3K2, MAP4K3, MAP4K5, MAP6, MAPK6, MAPK8IP3, MAPKAPK5, MAPKBP1, MAPRE3, MARCHF4, MARCHF6, MARCO, MARF1, MARVELD3, MASP1, MAT2A, MATN1, MAZ, MBP, MBTPS1, MC1R, MCCC1, MCF2L, MCHR2, MCM3AP, MCPH1, MCRIP2, MCTP1, MDC1, MDM2, MDN1, MED11, MED13L, MED4, MEIS2, MELTF, MEST, METTL4, METTL9, MIA, MIA2, MICAL2, MICAL3, MICALL2, MICOS10, MICOS10-NBL1, MICU1, MINAR2, MINDY2, MIS18A, MKLN1, MLEC, MLLT6, MMEL1, MMP2, MNT, MOB2, MOCS2, MORC3, MORF4L2, MOV10, MPDU1, MPPED2, MPRIP, MRGPRE, MRGPRX1, MRM3, MRPL43, MRPL44, MRPS9, MSANTD2, MSLN, MSRA, MSRB3, MTA1, MTERF4, MTHFD1, MTHFD1L, MTHFS, MTHFSD, MTMR9, MTO1, MTPN, MTRF1L, MTURN, MTUS1, MTUS2, MUC20, MVD, MVP, MXD1, MYADM, MYADML2, MYCBP, MYCBP2, MYCBPAP, MYG1, MYH11, MYH7, MYL6B, MYL9, MYO15A, MYO18A, MYO1D, MYO1E, MYO1G, MYO3B, MYOM3, MYRF, MYRIP, MYT1L, MZF1, NAA38, NAB1, NAPRT, NARF, NARS2, NAV1, NAV2, NBPF11, NCALD, NCAM1, NCBP2, NCOR2, NDE1, NDNF, NDP, NDUFA11, NDUFA6, NDUFAF6, NDUFB2, NDUFS1, NDUFV2, NEBL, NECAB1, NECAP1, NECTIN4, NEDD9, NEK11, NEK2, NEK6, NEK8, NELL1, NEMP2, NEURL1, NEUROG2, NF1, NFASC, NFATC2IP, NFE2L1, NFE2L2, NFYC, NHS, NHSL1, NICN1, NINJ2, NIPAL4, NIPBL, NKAIN4, NKX2-2, NLRC3, NLRC5, NMBR, NNT, NOB1, NOL4L, NOX5, NPEPL1, NPIPB15, NPIPB3, NQO1, NQO2, NR4A1, NR4A2, NR6A1, NRG2, NRGN, NRIP1, NRP2, NRXN1, NRXN3, NSD3, NSG2, NSRP1, NSUN5, NT5C3A, NT5DC1, NT5DC3, NTM, NUDT13, NUDT22, NUDT4, NUP133, NUP37, OAS1, OAS2, OAS3, OAZ2, OCA2, ODC1, OGFOD3, OGG1, OOEP, OR2C3, OR2G2, OR2G3, OR4M2, OR52B2, OR56B4, ORC2, OS9, OSER1, OSMR, OSTM1, OTP, OTUB1, OTULIN, OVCA2, P2RX5, P2RX6, P4HB, P4HTM, PA2G4, PAGR1, PAIP2, PAIP2B, PAK3, PAK6, PALLD, PALM2AKAP2, PAN3, PANK1, PANK2, PANX1, PAPSS2, PAQR5, PARD3, PARD6G, PARG, PARP2, PATL1, PATZ1, PAX5, PAX9, PAXBP1, PAXIP1, PBX1, PCBP3, PCDH9, PCDHB3, PCED1B, PCGF1, PCGF3, PCMTD1, PCNA, PCOLCE, PDCD4, PDCL, PDE11A, PDE2A, PDE4D, PDE4DIP, PDE5A, PDE6B, PDE7B, PDGFA, PDGFC, PDK1, PDK2, PDK4, PDLIM7, PDPK1, PDSS1, PDZD2, PEAK1, PEBP4, PEDS1, PEDS1-UBE2V1, PEF1, PEG3, PELI3, PEMT, PER3, PEX26, PEX5, PEX5L, PFDN5, PFN2, PGM5, PHACTR3, PHB1, PHC3, PHKB, PHLDA1, PHLDB1, PHLPP2, PHRF1, PI15, PI4K2B, PICK1, PIEZO1, PIEZO2, PIGB, PIK3C2B, PIK3IP1, PIK3R3, PILRB, PIP5K1B, PITPNA, PITPNB, PITPNM2, PITRM1, PIWIL2, PIWIL4, PKD1, PKNOX2, PKP4, PLA2G15, PLA2G4E, PLAC8L1, PLB1, PLBD1, PLCB1, PLCB2, PLCE1, PLCH1, PLCH2, PLCXD2, PLD2, PLEKHA2, PLEKHA5, PLEKHG3, PLEKHM2, PLEKHM3, PLSCR3, PLXDC2, PLXNA4, PLXNC1, PMM2, PMP2, PNISR, PNP, PNPLA2, PNPO, POC1B, POC1B-GALNT4, POFUT2, POLD1, POLD4, POLG, POLK, POLR1H, POLR2M, POMT1, POMZP3, POPDC3, PORCN, POTEF, POU2AF1, POU2F2, POU3F1, POU5F1B, POU6F2, PPFIA1, PPFIA2, PPFIBP2, PPIC, PPM1A, PPM1F, PPM1J, PPM1L, PPP1R12A, PPP1R15B, PPP1R16A, PPP1R2, PPP1R35, PPP1R3B, PPP1R9B, PPP2R5C, PPP2R5E, PPT2, PRAME, PRDM11, PRDM15, PRDM8, PRDX6, PRELID3B, PRH1, PRH2, PRICKLE2, PRKAG1, PRKAG2, PRKAG3, PRKAR2A, PRKCE, PRKCQ, PRKCZ, PRKD1, PRKD2, PRKD3, PRKG1, PRKRA, PRMT2IP, PROSER2, PRPF19, PRPF31, PRPSAP2, PRR4, PRR5L, PRR7, PRRC2B, PRRT2, PRSS22, PSCA, PSD3, PSD4, PSMA3, PSMA5, PSMB7, PSMB8, PSMD14, PSMD5, PSMD6, PSMG3, PTCH1, PTDSS2, PTEN, PTGER3, PTOV1, PTP4A1, PTP4A3, PTPN14, PTPN21, PTPN23, PTPRB, PTPRC, PTPRE, PTPRG, PTPRK, PTPRM, PTPRN2, PTPRQ, PUS7L, PXN, PXT1, PXYLP1, PYGL, QDPR, QKI, QTGAL, RAB11B, RAB11FIP2, RAB12, RAB1B, RAB2A, RAB30, RAB38, RAB40A, RAB40AL, RAB4B, RAB5IF, RAB6A, RABGGTA, RABL6, RAD51, RAD51B, RAD51D, RAET1E, RAET1G, RAI14, RALA, RALBP1, RALGPS1, RAP1A, RAP1GDS1, RAPGEF3, RARRES2, RASA3, RASA4, RASAL2, RASGRP1, RASGRP3, RB1, RBFOX3, RBKS, RBL2, RBM12B, RBM15, RBM25, RBM26, RBM38, RBM46, RBMS3, RC3H2, RCAN3, RCC2, RCCD1, RCN1, RCOR3, REP15, REPIN1, RERG, REXO1, RFFL, RFX2, RFX3, RFX4, RFX5, RGL1, RGP1, RGS3, RGS7, RHBDF2, RHBDL2, RHD, RHOA, RHOBTB2, RIC3, RIMBP2, RIMS2, RIN1, RIPK2, RIPOR1, RIPOR2, RITA1, RMP64, RNASEH1, RNASEH2B, RNASEK, RNF103-CHMP3, RNF112, RNF130, RNF138, RNF139, RNF14, RNF144A, RNF157, RNF166, RNF185, RNF187, RNF212, RNF217, RNF26, RNF43, RNPS1, ROBO4, RORA, RPH3AL, RPL23A, RPL26L1, RPL34, RPL37A, RPL38, RPS2, RPS6KB2, RPS7, RPS8, RPS9, RREB1, RRM1, RSBN1L, RSF1, RSRP1, RTN4RL1, RUMY1, RUMY2, RUMY4, RUNX1, RUNX2, RWDD3, S100A6, SACK1A, SALL1, SAMD12, SAP30BP, SARNP, SASH1, SATB2, SBF2, SCAMP1, SCAMP5, SCARA5, SCG3, SCG5, SCGB1D2, SCGB2A1, SCHIP1, SCIMP, SCMH1, SCN8A, SCNM1, SCNN1G, SCO1, SCOC, SCRN1, SCUBE1, SDCBP2, SDK2, SEC14L1, SEC14L4, SEC24B, SEC62, SEL1L3, SELENOH, SEMA4G, SEMA5A, SEMA6A, SEMA6D, SEPTIN3, SEPTIN5, SEPTIN9, SERF2, SERINC4, SETD1B, SETD4, SETD5, SEZ6L, SFRP1, SFRP4, SFT2D1, SGCA, SH2D5, SH3BP4, SH3GLB1, SH3RF3, SHANK2, SHC3, SHC4, SHF, SHLD2, SHPRH, SIAH1, SIAH2, SIDT2, SIK3, SIM1, SIM2, SIN3A, SIPA1L1, SIRT5, SIX1, SIX5, SKIC8, SLA2, SLC12A2, SLC12A5, SLC15A4, SLC16A12, SLC22A15, SLC23A1, SLC24A3, SLC24A5, SLC25A19, SLC25A24, SLC25A28, SLC25A29, SLC25A34, SLC25A43, SLC25A53, SLC26A4, SLC27A6, SLC28A3, SLC29A2, SLC2A1, SLC2A4, SLC2A9, SLC30A5, SLC35B3, SLC35E2B, SLC35F3, SLC37A1, SLC3A2, SLC41A3, SLC46A1, SLC4A3, SLC4A9, SLC5A2, SLC5A4, SLC6A12, SLC6A17, SLC7A4, SLC7A5, SLC8A1, SLC9A5, SLC9A9, SLC9C2, SLCO4A1, SLFNL1, SLIT1, SLIT3, SLX1A, SLX1B, SLX4, SMAD5, SMARCC1, SMC5, SMG1, SMG6, SMIM14, SMIM2, SMPDL3B, SNAP47, SND1, SNED1, SNF8, SNRNP27, SNRPB2, SNTG2, SNUPN, SNX15, SNX27, SNX29, SNX30, SNX31, SNX6, SOCS2, SORBS2, SORBS3, SORCS3, SORD, SOX6, SOX9, SP110, SP2, SPANXA1, SPANXA2, SPATA3, SPATA31D4, SPDYE1, SPECC1, SPEG, SPIN4, SPMIP7, SPNS2, SPOCD1, SPOCK2, SPON2, SPRED2, SPTBN1, SPTBN5, SQLE, SRCIN1, SRD5A3, SREBF2, SREK1, SRGAP1, SRGAP3, SRP14, SRPX, SRRM2, SRRM4, SRSF1, SRSF4, SSH2, SSR1, SSRP1, ST18, ST20-MTHFS, ST7, ST8SIA6, STAB2, STAR, STARD13, STARD7, STAT4, STEAP1B, STIM1, STIM2, STK24, STX17, STX18, STX3, SUGCT, SULF2, SULT1A3, SULT1A4, SUN2, SUPT16H, SUPT4H1, SYCE1L, SYN3, SYNDIG1, SYNE1, SYNJ1, SYS1, SYT15, SYT16, SYT2, SZT2, TAB1, TAB3, TACC1, TAF12, TAF1A, TAGLN, TAL1, TANC2, TANK, TAP1, TAPT1, TARS1, TAS2R13, TAS2R14, TAS2R19, TAS2R20, TAS2R30, TAS2R31, TAS2R41, TAS2R43, TAS2R46, TAS2R50, TAS2R60, TAX1BP1, TAX1BP3, TBC1D14, TBC1D16, TBC1D22A, TBC1D24, TBC1D26, TBC1D2B, TBC1D3C, TBC1D3H, TBCA, TBX5, TCP11L1, TCTN2, TDRKH, TEAD1, TEDC2, TEN1, TENM2, TENT5A, TEPSIN, TES, TEX26, TEX261, TEX36, TFEB, TFIP11, TGFB2, TGFBR3L, TGFBRAP1, TGIF2, THADA, THAP7, THAP9, THBS1, THBS2, THBS4, THEM5, THRB, THSD7A, THY1, TIAM2, TIMCC, TIMM9, TIPARP, TIPE3, TJP1, TJP2, TK2, TLCD4-RWDD3, TLN2, TLR5, TM4SF18, TM4SF19, TMC5, TMCC2, TMED4, TMEM102, TMEM107, TMEM109, TMEM123, TMEM132A, TMEM147, TMEM161B, TMEM178B, TMEM184B, TMEM202, TMEM254, TMEM256, TMEM26, TMEM260, TMEM39B, TMEM44, TMEM61, TMEM64, TMEM72, TMEM82, TMOD3, TMOD4, TMPRSS4, TMPRSS6, TMSB15B, TMX2, TNFAIP8L2-SCNM1, TNFRSF10A, TNFSF18, TNK1, TNNI3K, TNPO1, TNR, TNRC6A, TNS2, TOB1, TOLLIP, TOMM20L, TOX, TP53I13, TP53TG3C, TP53TG5, TP73, TPCN2, TPM1, TPP1, TPT1, TRABD2B, TRAF3IP2, TRAF4, TRAPPC12, TRAPPC8, TRAPPC9, TRHDE, TRIM13, TRIM16, TRIM39, TRIM41, TRIM7, TRIM73, TRIML1, TRMT44, TRMT61A, TRNAU1AP, TRPM3, TRPM5, TRPM7, TRPV1, TSC22D1, TSHZ2, TSNARE1, TSNAX, TSPAN4, TSPAN5, TSPAN9, TSPOAP1, TSPY4, TTC17, TTC21B, TTC22, TTC28, TTC34, TTC39C, TTC7A, TTLL5, TTN, TTYH1, TTYH2, TUB, TUBA1B, TUBA1C, TUBB3, TWSG1, TXNDC11, TXNRD1, U2SURP, UBA6, UBAC2, UBB, UBE2D4, UBE2E3, UBE2I, UBE2S, UBE2V1, UBE4A, UBFD1, UBL7, UBOX5, UBQLN1, UBTF, UBXN7, UCK2, UCKL1, UFC1, UHRF2, UNC119B, UNC45A, UNC5B, UNKL, UPK1A, UPK3B, USP2, USP24, USP27X, USP3, USP38, USP43, USP7, USP8, UST, UTP14A, UVRAG, UVSSA, UXS1, VAC14, VIM, VIRMA, VLDLR, VOPP1, VPS13A, VPS13B, VPS13C, VPS33B, VPS51, VPS52, VPS53, VPS9D1, VSTM2B, VSTM4, VTI1A, VWA5B1, VWC2L, WAC, WAPL, WARS1, WASHC1, WASL, WBP1, WDFY3, WDR11, WDR24, WDR25, WDR4, WDR74, WDR81, WDTC1, WEE2, WFIKKN2, WIPF1, WNT11, WSCD1, WWC2, WWC3, WWOX, WWP1, WWTR1, XBP1, XKR5, XKR6, XKR8, XPA, XPC, YAE1, YES1, YLPM1, YY1, ZBED3, ZBED5, ZBTB20, ZBTB38, ZC3H10, ZC3H12A, ZC3HC1, ZCCHC24, ZDHHC20, ZEB1, ZEB2, ZER1, ZFHX3, ZFHX4, ZFP3, ZFP69, ZFP91, ZFPM1, ZFPM2, ZFTRAF1, ZFYVE28, ZHX2, ZIM2, ZKSCAN2, ZMIZ1, ZMPSTE24, ZMYM2, ZMYND10, ZNF133, ZNF143, ZNF20, ZNF205, ZNF217, ZNF23, ZNF248, ZNF260, ZNF263, ZNF280A, ZNF280B, ZNF280D, ZNF407, ZNF423, ZNF512B, ZNF516, ZNF521, ZNF57, ZNF582, ZNF592, ZNF593, ZNF608, ZNF625, ZNF629, ZNF670, ZNF688, ZNF692, ZNF695, ZNF778, ZNF785, ZNF790, ZNF891, ZNFX1, ZNHIT2, ZNRD2, ZRANB2, ZSWIM8, ZW10, ZYG11A

Column: 41598_2018_27501_MOESM2_ESM.xlsx-DifferentiallyExpressed_lncRNAs-Unnamed_20
Caption: Dataset 1
Genes (474): ABCA1, ABHD3, ABL1, ACOXL, ADAM29, ADAMTS17, ADH1A, ADH4, ADH6, AGAP1, AGBL4, AGPAT4, AHI1, AK9, AKT3, AMER3, AMT, ANK1, ANK3, ANKRD10, ANO3, ANP32A, AP1AR, API5, ARB2A, ARHGAP23, ARHGAP39, ARHGEF3, ARIH2, ARRB1, ASAP1, ASB1, ASIC2, ASMTL, ASRGL1, ATG7, ATOSA, ATP2B4, ATP8B4, AVL9, B4GALT6, BACE1, BAZ1A, BCAR3, BCL11A, BDKRB2, BET1L, BID, BIN3, BLOC1S5, BNIP3L, BOK, BOLA3, BTBD18, BTG1, C16orf46, C17orf75, C1orf21, CACNB2, CAMK1, CAMTA2, CARD8, CATSPER2, CBR1, CBX8, CBY1, CCDC180, CCND3, CD248, CD44, CDC42, CDKN2B, CELF2, CEP290, CEP83, CFAP126, CHD2, CHRNB3, CHUK, CLDN14, CLK4, CMSS1, CMTM8, CNBD1, CNTNAP2, COL25A1, COQ10A, COX20, CRAT, CTNND1, CYP19A1, CYRIB, CYSTM1, DAB2IP, DAPK1, DCUN1D2, DDIT4L, DDN, DENND10, DFFA, DGAT2, DHH, DNAH3, DNAI2, DOCK2, DPH6, DPY19L4, DYNLL1, EDRF1, EEF1E1, EEF2K, EIF1B, EIF4E2, EIPR1, EMP2, EOLA2, EPCAM, EPHA1, EPHB2, EPM2A, ERCC6L2, ERICH1, ERRFI1, EXOSC10, EXT1, EZH1, FARP1, FBN1, FBXO30, FHAD1, FILIP1L, FMNL1, FN3KRP, FNDC1, FOXJ1, FOXN3, FRMD4A, FRMD6, FSIP1, GAB2, GABPB1, GBP5, GCSAM, GGT1, GMDS, GML, GNAO1, GNRHR, GOT1, GP1BB, GPAT4, GPATCH2, GRID2, GRM6, GYG2, H3C8, H4C14, H4C15, HAND2, HCN4, HEPHL1, HGS, HIVEP2, HLA-F, HLCS, HMGN3, HOXA10, HOXC11, HS3ST3B1, ICA1, IDH3B, IFT88, IL21R, INO80, INO80D, IQSEC3, IRF2BP2, IRX4, ITGA1, ITGAL, ITSN2, JMJD4, JPT1, KCNC2, KCNJ8, KCNMA1, KDM8, KIRREL1, KLF7, KMT2E, KRT23, KRT39, LAP3, LAPTM4A, LASP1, LDLRAD3, LHFPL6, LMX1A, LRRC37A3, LRRN1, LSM1, LSS, MAMDC2, MAP4K5, MAPKAPK5, MARCHF4, MC1R, MDM2, MED13L, MED4, METTL9, MLEC, MLLT6, MMEL1, MOB2, MOCS2, MORC3, MORF4L2, MRGPRE, MRPL44, MSLN, MSRB3, MTMR9, MTUS1, MUC20, MXD1, MYCBPAP, MYO1E, MYRF, MYRIP, NDNF, NDP, NDUFA6, NECAB1, NEURL1, NFYC, NHSL1, NICN1, NIPBL, NOL4L, NPIPB15, NPIPB3, NR6A1, NRGN, NSD3, NSG2, NSRP1, NTM, NUP133, OAS1, OAS2, OAS3, OGG1, OR52B2, OR56B4, PAK3, PAK6, PANX1, PARP2, PAX9, PCMTD1, PDE4DIP, PDE6B, PDE7B, PDK1, PDPK1, PDZD2, PEAK1, PEBP4, PEMT, PFN2, PHKB, PI4K2B, PITPNB, PKP4, PLCB1, PLCH1, PLCH2, PLCXD2, PLXNC1, POLK, POPDC3, PPFIA2, PPM1L, PRDM11, PRDX6, PRH1, PRH2, PRICKLE2, PRKAG2, PRKAG3, PRKCZ, PRPF19, PRR4, PSMA3, PSMB7, PSMD5, PSMD6, PTGER3, PTPRG, PTPRK, PTPRN2, RAB11FIP2, RAB12, RAB2A, RAB30, RAB40AL, RAD51, RALBP1, RASA4, RASAL2, RASGRP1, RASGRP3, RB1, RBL2, RBM15, RC3H2, RFX2, RFX3, RGS3, RHOA, RIC3, RIPOR1, RNF14, RNF157, RNF166, RPS7, RREB1, RSRP1, RTN4RL1, RUNX1, SAP30BP, SATB2, SBF2, SCIMP, SCN8A, SCOC, SCUBE1, SDK2, SELENOH, SEPTIN5, SETD5, SFRP1, SFT2D1, SH2D5, SHLD2, SHPRH, SIAH1, SIPA1L1, SLC12A2, SLC15A4, SLC24A3, SLC24A5, SLC25A43, SLC25A53, SLC2A9, SLC35F3, SLC37A1, SLC41A3, SLC46A1, SLC6A12, SLC7A5, SNTG2, SNX31, SP2, SPATA31D4, SPDYE1, SPRED2, SQLE, SRGAP1, SRGAP3, STAR, STAT4, STX18, SUGCT, SUN2, SYNJ1, SZT2, TAS2R13, TAS2R14, TAS2R19, TAS2R20, TAS2R30, TAS2R31, TAS2R41, TAS2R43, TAS2R46, TAS2R50, TAS2R60, TBC1D24, TBCA, TBX5, TEAD1, TENM2, TES, TEX36, TFIP11, THAP9, THBS1, THRB, TIMM9, TJP1, TLN2, TMEM102, TMEM123, TMEM184B, TMEM26, TMEM39B, TMEM44, TMOD3, TMX2, TNFSF18, TNPO1, TOLLIP, TOMM20L, TRABD2B, TRAF3IP2, TRAF4, TRMT61A, TRNAU1AP, TSC22D1, TSHZ2, TSPAN4, TSPAN9, TSPY4, TTC17, TTC28, TTC34, TTLL5, TTN, TTYH2, TUBA1C, TUBB3, TXNRD1, UBE2D4, UBQLN1, UCKL1, UHRF2, USP2, UTP14A, VPS13C, VPS52, VPS53, VPS9D1, VWC2L, WAPL, WDTC1, WEE2, WIPF1, XBP1, XKR5, XKR6, XPA, XPC, YES1, YLPM1, ZBED3, ZFHX3, ZFHX4, ZFP69, ZFYVE28, ZHX2, ZKSCAN2, ZMPSTE24, ZMYM2, ZNF217, ZNF263, ZNF407, ZNF512B, ZNF521, ZNF608, ZNF790, ZNF891, ZW10
